Source: Rummagene, which extracts columns of genes from supplementary tables. Genes are given as human symbols even where the study used another organism, and not in the table's order.

Genes (115): ABCA1 ABCG1 ADAMTS5 AFF4 AKIRIN1 APEX1 APPBP2 ARHGAP12 ARID5B B4GALT1 BAX BEX3 BMI1 BMPR2 BRWD1 CABLES1 CANX CCDC117 CD2AP CDC50A CLSPN CNOT1 CSF1 CTDSP1 DCAF7 DCK DCP2 DDX6 DYNLL2 E2F7 EIF2S2 EIF5 EN2 ESCO2 FAM217B FBXW7 FNBP1 FUBP3 GATA6 GNG12 GOLGA8B GOLPH3L HNRNPF HOXA10 HOXC6 KIAA0319L KLF4 KLHL23 KPNB1 LDLR LIFR LMNB1 LNPEP LONRF1 LSM3 LYSMD3 MBTD1 MKNK2 MOB1A NDUFC2 NUFIP2 PAIP2 PCTP PDHX PEG10 PITHD1 PLAG1 PPP1CC PYGO1 RBBP5 RO60 RPL28 RPS24 RPS6KA5 RREB1 RXRA SEC61A1 SIRT1 SLC16A1 SLC39A7 SMAD5 SNAI2 SOX2 SP1 SRPRA SRSF1 SUCO SUPT7L SUZ12 TAOK1 TBX3 TGFBR1 TGFBR3 TMBIM6 TMED5 TSPYL1 TUB TXNIP UBE2D1 UBE2G2 UBE2W UBR4 UGCG USP46 VPS4B WASL WEE1 ZBTB18 ZFHX3 ZFHX4 ZFP1 ZFP36L1 ZIC5 ZNF385A ZNF800
Column: 40104_2024_1008_MOESM4_ESM.xlsx-Common_element_EXCL_UF-EVS-Unnamed_21

Genes (617): AAR2 AARS1 ABL1 ABL2 ACVR1 ACVR2B ADAMTS1 ADAMTS2 ADAR ADCY6 ADCYAP1R1 ADD3 ADNP AEN AFF3 AGAP2 AGAP5 AHNAK AKT1 AKT2 ALDH5A1 AMD1 AMOT AMOTL1 ANAPC7 ANKRD44 ANKRD52 AOX1 APCDD1 APCDD1L ARF1 ARF3 ARHGDIA ARID1A ARK2N ARL6IP1 ARMC8 ASAP1 ASB1 ASH2L ASPH ATP2B1 ATP5MC3 ATP5MK ATP6V0E1 ATPAF1 ATXN10 AURKA B3GNT5 BAG4 BAHCC1 BAZ1A BBX BCL11A BCORL1 BIRC3 BIRC6 BLOC1S6 BLTP2 BMP2K BNIP3L BRD4 BTBD6 BTG2 BTG3 C18orf32 C1GALT1C1 C5orf15 CACNG2 CAPN1 CAV1 CBX5 CBX6 CBX8 CCDC28B CCDC43 CCND1 CCNT2 CCT5 CD164 CD99L2 CDC25A CDC25B CDH11 CDK5R1 CDK6 CDKN1A CDT1 CEMIP CEND1 CEP120 CEP78 CFP CHD3 CHD4 CHD9 CHST3 CIC CITED2 CKAP2 CNOT6 CNP CNTNAP2 COL12A1 COL5A1 COPS2 COX7B CREBBP CREBRF CRELD1 CRY2 CRYAB CSDE1 CSF3 CSNK1A1 CSNK2A1 CSTB CTDSP2 CTNNB1 CXCL2 CXXC1 CYP1B1 DCAF11 DCP1A DCUN1D4 DDIAS DENND2D DGKZ DHX30 DIAPH1 DICER1 DIP2A DNAH1 DOCK1 DPF2 DPH5 DPYSL5 DSC2 DUS1L DUSP16 DYRK1A DYRK2 EEF1D EEF1G EEF2 EFCAB14 EFHD2 EGR1 EHMT1 EIF3B EIF3I EIF4G1 EIF4G2 ELL ELL3 ELP6 EMC10 ENDOG ENTPD7 EPAS1 EPB41 EPDR1 EPHA1 ERCC2 ERLEC1 ERLIN2 ETNK1 ETS1 ETV3 EZH2 FAAP100 FAM222B FAM78A FANCA FARP2 FASN FBXL3 FBXO28 FBXO33 FCMR FDFT1 FEM1B FIP1L1 FKBP8 FLNA FN1 FNDC3A FOSL2 FSTL1 FZD3 GADD45A GALNT16 GATAD1 GATAD2A GATAD2B GET4 GGA3 GHITM GMPS GNB1 GPBP1L1 GPNMB GPS1 GRB10 GREM1 GSK3B GTF2H4 GXYLT1 H1-2 H2AZ2 H3C2 H4C5 HACL2 HBEGF HBP1 HCFC1 HECA HIC1 HIF1AN HIPK1 HIPK3 HMGA2 HMGXB4 HNRNPA0 HNRNPA2B1 HNRNPL HNRNPU HOXA3 HOXA5 HOXA9 HOXB7 HOXB8 HS2ST1 HSP90AA1 HSP90AB1 HTT HYCC2 ID2 ID4 IGFBP3 IGFBP5 IKZF5 IL13RA1 IL17RA INO80B INSIG1 INSR IREB2 IRS4 IST1 ITGB1 ITPK1 JAG1 JAZF1 JMJD4 KDELR2 KDM3A KDM5C KDM6B KHSRP KIAA1549 KIF23 KIF2A KIZ KLHDC10 KLHL15 KLHL42 KLHL9 KMT2A KMT2D KPNA5 LAPTM4A LAPTM4B LARP4 LASP1 LATS1 LAYN LBH LCA5 LCORL LDHA LDLRAD3 LDOC1 LENG8 LETMD1 LIMK1 LLGL1 LMNB2 LRIG1 LRP3 LTBP1 LUC7L3 LY6G5B MAFG MAFK MAN2A1 MAP1B MAPK1 MAPK3 MAPK8IP2 MARS2 MAST4 MASTL MATCAP2 MATR3 MCCC2 MDM4 ME1 MED13L MED14 MEF2A MFGE8 MFN2 MFSD2A MID1 MIDN MIEF1 MINK1 MINPP1 MLLT10 MMGT1 MOCS3 MORC2 MRPS2 MSANTD3 MSL1 MSN MTMR4 MVB12B MXRA7 MYLIP MYNN N4BP1 NAA60 NABP1 NACC1 NAP1L1 NAV1 NCAPG2 NCKAP1 NDUFS4 NECAP1 NECTIN3 NF1 NFAT5 NFE2L2 NFKBIA NIN NME1 NOP9 NOTCH1 NOXA1 NPTX1 NR2F6 NR3C1 NRDC NSD2 NUDT21 NUP37 NUP58 NUP62 NXF1 OBI1 ODC1 ORMDL3 OSER1 OSMR OTUD4 OTX1 PABPN1 PAICS PALM2AKAP2 PANK1 PAPPA PARK7 PAXBP1 PBXIP1 PCDH11X PDCD10 PDCD4 PDE12 PEX13 PFKL PHB1 PHF10 PHF20 PHF6 PHLDA1 PHLPP2 PIK3R4 PILRB PIM1 PIM3 PKIA PKIB PLA2G6 PLCG1 PLEKHA3 PLPP3 PLXND1 POGLUT1 POLQ POLR1F PPA1 PPP6R3 PRDM2 PRKCSH PRKD3 PRKDC PRPF8 PRR12 PRRC2C PSAP PSMG4 PTGFRN PTPN14 PTPN4 PXDN QKI QPCTL RAB3GAP1 RAN RANGAP1 RAPGEF6 RARB RARS1 RB1CC1 RBM15 RBM34 RBMS1 RBPJ RBX1 RCAN1 RCOR3 RELT RESF1 REST REV3L RFX7 RGMB RGP1 RMC1 RND3 RNF103 RNF114 RNF128 RNF145 RNF38 RNGTT ROBO1 RPL15 RPL17 RPL17-C18orf32 RPL19 RPL3 RPL37A RPL38 RPP14 RRM2 RTN4 RYBP RYK SACS SAMD4A SARAF SASH3 SATB2 SELENOS SEMA6D SEMA7A SENP3 SERAC1 SERPINE1 SERPINE2 SESN2 SETD5 SF3B2 SFT2D2 SGMS1 SH3PXD2A SHTN1 SIKE1 SKIL SKOR1 SLC15A4 SLC16A9 SLC20A1 SLC25A51 SLC26A6 SLC6A8 SLC7A1 SLC7A2 SLFN11 SLIT3 SLK SMAP1 SMARCA2 SNRNP40 SNRPB SNX25 SOCS6 SON SP2 SPEN SPIN1 SPRED1 SPRYD4 SPTY2D1 SPX SREK1 SRSF9 SS18 SSH1 SSH2 SSU72 STAU1 STK38 STMN1 STOM SV2A SYNE1 SZRD1 TAF1B TARBP1 TDG TEDC2 TES TEX15 TFRC TGFB1 TGIF1 THBS2 TIAL1 TM9SF3 TMC7 TMCO1 TMEM18 TMEM232 TMEM97 TMSB10 TNFRSF25 TNK2 TNPO2 TNRC18 TNRC6A TNRC6C TNXB TOB2 TOMM20 TP53 TP53I11 TPR TRAF3 TRAF7 TRAPPC1 TRAPPC10 TRIB1 TRIM24 TRIM28 TRIM59 TRIO TRIP12 TRPS1 TSC22D2 TSC22D3 TSPYL4 TSR1 TTC3 TTN TTPAL TULP4 TUSC2 TYSND1 UBE2D3 UBE2G1 UBE4A UBQLN1 UCK2 UHMK1 UNKL URGCP URGCP-MRPS24 USH2A USP22 USP42 VAMP3 VDAC3 VEZF1 WBP1L WBP2 WDR1 WDR89 WNK1 WSB1 XPO1 XPO4 YAP1 YKT6 YLPM1 YPEL2 YTHDC2 YWHAE ZFP36L2 ZMAT3 ZNF10 ZNF106 ZNF146 ZNF267 ZNF275 ZNF292 ZNF462 ZNF512B ZNF639 ZNF703 ZNF711 ZNF778 ZNRD2
Column: 40104_2024_1008_MOESM4_ESM.xlsx-Common_element_EXCL_UF-EVS-Unnamed_22

Genes (52): ACSL4 AK2 AKR1D1 CBX6 CCDC6 CCDC71L CDK6 COMMD6 CPT1A CXCL11 DENND5B EBNA1BP2 EDN1 EGLN3 EIF2B2 EN2 ETF1 FAAP24 GPR45 H1-0 HNRNPC IFT54 KIAA1614 KLHL5 MED23 MKI67 NAV2 NEURL1B NINJ1 NR2E1 OTULIN PALLD PLCG1 PMAIP1 POF1B PRKAA1 SHISA6 SIGLEC10 SIVA1 SLC30A9 SSH3 SYNPO TAF1D TAPBP TCF7L2 TMC7 TMEM107 TRABD2A TSC1 TXNRD1 ZNF70 ZNF799
Column: 40104_2024_1008_MOESM4_ESM.xlsx-Common_element_EXCL_UF-EVS-Unnamed_24

Genes (70): ADGRL3 AKT1 ANGPT4 ATP13A3 BCL2L1 BCL2L2 C11orf24 CASP9 CCDC39 CCN2 CCNI CDC42 CDK13 CDK5R1 CHCT1 CHMP3 CMTM4 CNN2 COL1A1 CPNE3 CXCR4 DCAKD EGFR EMID1 ERG FAIM FAS FGFR1 FHIP2A FOSL2 FOXL2 FSCN1 GLI1 H2AC20 IGF1R ITPKB KCNH2 KLF15 MC2R MCL1 MET MMP9 MYPN PDE1A PITX3 PKM PRDM16 PRR29 PTMA PTPRK RB1CC1 RBMXL1 RHOA RHOQ RNF103-CHMP3 RNF168 SERPINH1 SESN3 SGK1 SIRT1 STK3 SUPT16H SYAP1 TAGLN2 TRIM71 TXNRD3 VKORC1 ZBTB37 ZFP28 ZMAT4
Column: 40104_2024_1008_MOESM4_ESM.xlsx-Common_element_EXCL_UF-EVS-Unnamed_28

Genes (139): ABCC8 ABHD10 ACOT9 ADCYAP1R1 ASAP1 ATOSB ATXN1 BCL2 BSND BTF3L4 BZW1 C2CD2 CACNA1D CAPZA2 CBX4 CCDC18 CCDC71L CD55 CDC50A CENPM CENPN CHCHD3 CHCHD4 CMTM6 COA4 CSNK1A1 CSNK2A1 CSTF2T DDHD1 DISC1 DR1 EFHD2 EGLN2 ENPP1 EXOSC2 FAM13B FAM229B FAM9C FBLIM1 FCGR3B FNIP1 FUT4 G3BP2 GABRG2 GALP GANAB GAPVD1 GGA1 GMPS GNAS GPR158 GRIN2A GUCA1B HIVEP2 HLA-DRB5 ICA1L KCNC3 KDM5A LAMTOR3 LGSN LYRM7 MADD MCU METTL1 MIX23 MTDH MTMR4 MTPN NARS1 NIPBL NPVF NR1H2 NUBPL NUCKS1 OLIG3 OPA3 OTULINL PAFAH1B1 PAIP2B PAK6 PCLO PER1 PERP PHACTR2 PILRB PLEKHA6 PLOD2 PNPT1 POLD3 POTEG POTEM PPP1R15A PPP2R2A PURB RAB21 RABL2A RABL2B RBFOX2 RBM12B RBM8A RCBTB1 RLIM RNF6 ROCK1 RPL7L1 SACK1F SAMD7 SCARB2 SEC14L4 SEC14L5 SELENON SERINC1 SLC12A3 SLC37A3 SLC38A1 SNAP25 SNX13 SNX9 SOCS7 SOX9 SYDE2 TFRC TLK1 TMEM170A TMTC3 TTC33 UBE2D3 UBQLN1 UBR3 UNC13A URGCP-MRPS24 VCAM1 ZCRB1 ZDHHC24 ZNF148 ZNF429 ZNF614 ZNF621 ZNF730
Column: 40104_2024_1008_MOESM4_ESM.xlsx-Common_element_EXCL_UF-EVS-Unnamed_32

Genes (10): ABI2 DST EIF4G3 H2AZ2 LGALS8 MSL2 NUDT3 RAC1 STAG2 ZNF281
Column: 40104_2024_1008_MOESM4_ESM.xlsx-Common_element_EXCL_UF-EVS-Unnamed_33

Genes (185): ABCC5 ABCF2 ABI3BP ABL2 ABT1 ACAD9 ACAP2 ACLY ADNP AKAP8 AMMECR1L APBB1 APOH ARCN1 ARFGEF2 ARFGEF3 ARHGEF10L ATL3 ATP6V1A BAG6 BDP1 BLTP3A BRWD1 CALM2 CAMK2N1 CAND1 CASP7 CAV1 CCDC180 CCN1 CCNI CD59 CDC42BPB CEMIP CFL1 CHD3 CHD4 CKAP4 CLPS CNOT4 COL15A1 CORO2B CREB3L2 DCUN1D4 DDB1 DHX15 DKK1 DLG2 DNAJA1 DRAM1 DUSP19 EEF2K EIF2AK1 EIF2S3 EIF4G2 EMP1 ENTPD7 EPB41 ERC1 ETS1 EXT1 FAM120A FBN1 FLNA FOS FOXJ2 FOXP1 FRMD6 FSTL1 FUBP1 GOLGB1 GRSF1 GSPT1 GTF2H3 HAPSTR1 HECTD1 HERC1 HIVEP1 HNRNPAB HNRNPD HNRNPH3 HSP90AA1 HSPA13 HSPA5 IER3 IER3IP1 IFI16 IGF2BP1 IGFBP4 IRF2 ITSN2 KDM6B KMT2A KMT2C KPNB1 LARP1 MAP3K11 MAP4 MAPK1 MAPRE2 MFHAS1 MIB1 MID1 MRFAP1 MTHFD2 MYADM MYO1C NBEA NFYB NHLRC3 NID2 NLK NOL4 OSBP P4HB PLEC PLXNC1 POLA2 PPDPF PPP2R5B PPT1 PRELID3B PRMT7 PSAT1 PTPN3 PTX3 RAB9A RASAL2 RCOR1 RIN3 RING1 RIPK2 RNASEL RNF139 RNF41 RRBP1 SASH1 SEC23IP SENP6 SH3BP2 SH3RF1 SHOC2 SIX4 SLC6A6 SNRPF SRGN STC2 STX12 STX17 SYNE1 SYT7 TAGLN TCP1 THBS1 TMEM123 TMEM131 TMEM223 TNC TNFAIP3 TNPO1 TRAF2 TRAM1 TRIM39 TRIM44 TRIO TRRAP TSLIG2 TSLIG3A TUSC3 UAP1 UBE2Q1 UBE2R2 UBN2 UGGT1 VCAN WDR19 WDR74 XRRA1 YAP1 YTHDF3 ZBTB38 ZFP36L1 ZNF217 ZNF451 ZNF83
Column: 40104_2024_1008_MOESM4_ESM.xlsx-Common_element_EXCL_UF-EVS-Unnamed_34

Genes (168): ABL2 ACER2 ADARB1 AHCY AIFM2 AMFR ANKRD12 AP2M1 AP5Z1 ARHGAP42 ARID5B ARPIN ATP8B1 ATXN1 BCAT1 BCL2 BCL2L2-PABPN1 BCL9 BRMS1L BTG2 CABLES1 CADM1 CAPN15 CAPZA1 CASP10 CBX8 CD226 CDCA4 CDCA8 CDK6 CHRDL1 CLIP1 CNN2 COMMD2 CORO7 CRY2 CTDSPL2 CXCL6 CXCR4 DDA1 DDAH1 DDI2 DNAJC9 DRAXIN EBPL EPB41 EPRS1 ERAP2 ERCC1 ESF1 EVX2 FAM3D FAU FPGS FSTL3 FURIN FYRD1 GAPVD1 GDNF GFPT1 GGT7 GJB7 GPR180 GRAMD4 HEATR5B HMGN1 HS6ST2 IBTK IER3IP1 INTS14 IPPK KCNMB1 KHDC4 KIAA0040 KIF1C KIF21A KSR1 L2HGDH LRPAP1 LRRC20 LYRM2 MAP10 MAP3K3 MAPK8 MAX MCF2L METRNL MICB MKKS MKNK2 MMP9 MOBP MTARC1 MTDH MYO6 NANOS1 NCKAP1L NEBL NFASC NRF1 NTRK2 NUFIP2 NUP50 NWD1 PDS5A PEDS1 PEDS1-UBE2V1 PITPNB PITPNC1 PLCL1 POLR1G PPP1R15A PSAT1 PSMG1 RAB25 RAB31 RPL22 RPS24 SCD5 SENP3 SERINC3 SERTAD4 SETD5 SKI SLC16A10 SLC1A4 SLC23A1 SLC30A3 SLC39A10 SLC7A5 SNTB2 SOX9 SPATA13 STAT3 STC2 STUM SUSD6 SUZ12 TADA3 TBC1D15 TENT5B THRA TMED10 TMEM109 TMEM236 TNPO2 TRAF6 TRIM31 TRPC4 TTC39C TTLL12 TUBA1B UBE2V1 UBTF UCK2 USP14 USP35 USP46 VKORC1L1 WDR26 WEE1 XPOT ZBTB22 ZBTB40 ZER1 ZNF460 ZNF490 ZNF518B
Column: 40104_2024_1008_MOESM4_ESM.xlsx-Common_element_EXCL_UF-EVS-Unnamed_36

Genes (24): ACVR2B ATP6AP2 CD38 CDC25A DAZAP2 EMC8 ERRFI1 FANCA HNRNPA2B1 IL17REL MYL12A NFYA NRIP1 NUDT21 ORMDL3 PABPN1 PTEN RACGAP1 RHOA SS18 TNPO1 UBE2C ZBTB21 ZNF207
Column: 40104_2024_1008_MOESM4_ESM.xlsx-Common_element_EXCL_UF-EVS-Unnamed_37

Genes (398): ABCB7 ABCC3 ABHD2 ABL1 ACSL4 ADCY6 ADD3 AGPAT3 AKAP13 AKAP5 ALCAM ALDH7A1 ALKBH5 AMD1 ANGEL1 ANKRD13B ANKRD40 ANLN ANXA7 APBB2 APPBP2 ARF3 ARF6 ARL6IP1 ARPC5 ATP1B1 ATP5MK ATP6V0D1 AUP1 AURKB AUTS2 BCL7A BIRC6 BNC1 BOD1L1 BRD4 BRF1 BRIP1 BTBD3 C11orf24 C4orf46 CA12 CAMK2D CAND1 CAPN8 CASD1 CBL CBX1 CBX6 CCDC15 CCDC85C CCND1 CCNI CD47 CDC5L CDK1 CDK16 CDKN1A CDS2 CEMIP CHD2 CHERP CLDND1 CLN6 CMPK1 CMTM4 CNIH1 CNOT1 CNOT11 COL4A1 COL5A1 CRIP3 CXADR DAPK1 DCAF10 DCAF6 DCBLD2 DCN DDIT4 DDX31 DDX3X DDX52 DEF8 DENND1B DENR DHX36 DICER1 DIP2A DNAJA1 DR1 DTL DUSP1 DYNLL2 DYRK1A DZIP1 E2F1 ECI2 ECPAS EEF2 EFNB2 EGLN3 EIF3F EIF4A1 EIF5A EIF5A2 ELK4 FAM222B FAM53C FAM91A1 FASTK FBF1 FBN1 FBXO34 FGF5 FJX1 FZD3 G3BP1 GART GNL1 GOLGA3 GOSR2 GPD1L GPT2 GRPEL2 H2AC25 H2AC6 H2AZ2 H3C1 H4C16 H4C5 HACD3 HBP1 HERC3 HHATL HIF1AN HIPK1 HLA-B HLA-E HMGXB4 HNRNPA1 HOXA9 HP1BP3 HSBP1 HUWE1 IDI1 IFT122 IGF2BP1 IGFBP4 IGSF9 IL13RA1 IMMP2L IMPDH1 INO80D INPP5F IPO4 IPO9 IQGAP3 IREB2 IRF4 IRS2 IRS4 JAK1 JMJD7 JUN KAT2B KCTD11 KIAA1586 KIF23 KMT2D LBR LENG8 LGALS3BP LONRF2 LPAR1 LTAP1 LUZP1 MAP1B MAP2K3 MAP6 MAPRE1 MARCHF6 MARVELD1 MARVELD2 MCM3 MCTP2 MEA1 MED13 MED30 MEF2B METTL25 MGAT2 MIA3 MKI67 MKLN1 MOSMO MPV17 MRFAP1 MRPL19 MRS2 MSH6 MSI2 MT-ND4 MTF1 MTUS1 MYB MYPOP NAA40 NCAPG2 NCDN NDRG4 NDST3 NHS NKIRAS2 NME4 NMNAT2 NOP9 NR1D2 NR2F2 NR3C1 NR6A1 NSD1 NUP133 NUP88 OBSCN OGA OPHN1 OR10T2 ORMDL1 OSBPL8 PABIR2 PAFAH1B1 PAK2 PAM PAPSS2 PAWR PAX6 PAXIP1 PBRM1 PCNT PCSK6 PDHX PDS5B PFKM PHACTR2 PHF10 PHF13 PIGP PILRB PLAA PLD5 PLIN3 PMAIP1 PNP PNPLA7 POU2F1 POU4F1 PPARA PPAT PPFIA2 PPM1B PPP1R15B PRKG1 PRMT2IP PRRC1 PRRC2B PTBP1 PTPN1 PTPN14 PTPN4 RAB11A RAB11FIP4 RAB12 RAB18 RAB5B RAD54L2 RAN RAP2A RBM12B RBM25 RDX REEP5 RGMB RHNO1 RHOB RLF RNF10 RNF220 ROBO3 RPAIN RPL11 RPL15 RPLP0 RPS6KA5 RTN4 SAMD8 SATB2 SEC61A1 SEH1L SELENOH SERINC1 SERPINB6 SERPINE1 SETD2 SFT2D2 SGK1 SGPL1 SHISA2 SHTN1 SIM2 SLC11A2 SLC16A1 SLC25A3 SLC37A4 SLC9A6 SMIM13 SMIM14 SNAPC4 SNRNP70 SOCS7 SON SP3 SPEN SPRY4 SRPK1 SRSF1 SRSF5 STEAP3 STK17B STON2 STRAP SURF4 SYCN SYF2 SYNCRIP SYNRG TAB1 TAOK1 TBL1XR1 TGIF2 TIGD2 TIMM17A TLE3 TM9SF2 TMBIM1 TMEM178B TMEM192 TMEM43 TMEM94 TMOD2 TMX3 TNRC18 TNRC6A TRAPPC4 TRIM11 TTBK2 TTC39A TTN UBE2K UBE2Q1 UBE2W UBP1 UBQLN1 UBR4 UCHL1 URB1 USH2A USP1 USP31 VAMP2 VPS4B VWDE WDFY1 WDR54 WDR6 XRCC5 YAF2 YRDC YTHDF3 YWHAB YWHAZ ZBTB37 ZC3H4 ZCCHC2 ZDHHC17 ZFAND6 ZFP36 ZHX2 ZIC2 ZIC5 ZNF112 ZNF146 ZNF267 ZNF451 ZNF514 ZNF639 ZNF678 ZNF830 ZNF85
Column: 40104_2024_1008_MOESM4_ESM.xlsx-Common_element_EXCL_UF-EVS-Unnamed_38

Genes (486): A1CF ABCB7 ABCG8 ABHD15 ABHD18 ABHD2 ACKR5 ACOT9 ACOX1 ACSL6 ADGRL1 ADIPOR2 AGA AGMAT AGTPBP1 AHI1 AIFM2 AKIRIN1 ALDOA AMD1 AMOTL2 ANKFY1 ANKRD65 ANKS4B ANO7 APEX2 APOH ARHGAP29 ARK2C ARSL AS3MT ASB16 ASB8 ATAD2B ATCAY ATP13A3 ATP1B3 ATP2B1 ATP9A BACH2 BBS5 BCAS4 BCL11B BDP1 BHMT2 BIRC5 BMP8B BTN3A2 C11orf98 C14orf119 C15orf40 C18orf32 C2CD4B CACYBP CALCOCO2 CAMK1D CAMK4 CAPZA2 CARHSP1 CAST CAVIN1 CBX5 CCDC184 CCDC198 CCDC30 CCNE1 CCR6 CCS CD96 CDIPT CDK2 CDKN1B CDS2 CEP104 CEP126 CEP135 CEP20 CEP72 CFAP418 CFAP68 CFAP74 CISH CNKSR3 CNNM2 CNPPD1 CNST COA8 COL4A4 COL9A2 CORO2A COX19 CPT1A CRCP CREB1 CRISPLD2 CSNK1E CTNS CWC25 CXCR4 CXorf38 CYB5A CYCS CYTIP DDI2 DEGS1 DGCR6L DHTKD1 DIS3 DIS3L DNAAF10 DNAAF3 DNAJB13 DNAJB4 DNAL1 DNASE2 DPYSL5 DRAXIN DSN1 DSTYK EFCAB11 EIF2B2 ELK1 ELOB EMC3 EMC7 EMP2 ENTPD4 EPHB2 EREG ESR2 ETV3 EXO5 EZH2 F2R F2RL1 FAAP24 FAHD1 FAM13B FAM185A FAM89A FAXC FBXO47 FFAR4 FGD6 FHDC1 FKBP9 FLT3 FOXK1 FOXP3 FOXRED2 FRAT2 FXYD5 GAN GATAD2B GATD3 GGA2 GJD3 GK5 GNB5 GNE GOLGA2 GOSR1 GPN2 GPR137B GPRIN3 GRM6 GTF2H2 GTF2H2C GTF2H3 H2BC11 HAS2 HAUS2 HIF1AN HILPDA HIP1 HMGB1 HOOK3 HS3ST1 HSPA4L HYPK ICA1L IGF1R IGF2 INTS7 INTU IP6K2 IRAK4 ISCA2 ISG20L2 JDP2 KANSL3 KCNK3 KCNK5 KIAA0930 KIAA1549 KLHL21 KLHL27 KLHL7 KRABD4 KRAS LAIR1 LAT2 LCTL LDHD LEAP2 LGSN LIPG LMTK2 LNPK LRIF1 LRRC15 LRRC27 LRRD1 LTBP2 LY6G5B LYRM7 MAN2B2 MANEAL MAPK13 MASTL MBD1 MBD6 MCTS1 MEAK7 MED16 METTL21A METTL8 MFSD11 MFSD2A MICA MIPOL1 MIS18A MIXL1 MLN MMAB MMUT MON1B MRPL37 MRPS27 MS4A3 MSANTD3 MSH3 MTMR9 MTRFR MTSS2 MUC4 MYH9 MYLK3 MYO1F N4BP2L2 NDUFV3 NEK8 NFYA NIPAL1 NKD1 NKX2-1 NME6 NMNAT1 NOL9 NOTCH3 NPHP1 NPHS1 NR2F2 NSUN4 NUDT3 NUGGC OCIAD1 ORAI2 P2RX7 PAIP2B PAK3 PARD3 PARD6G PCP4L1 PCYT1A PDCD4 PDE6A PDHB PDIA6 PDZD8 PGBD4 PGM2L1 PHF12 PIAS2 PIGM PIGR PIK3C2A PLAA PLAAT3 PLEKHA2 PLEKHM3 PLP2 PLPBP PLPP3 PLXDC1 PNPLA3 PNRC1 POFUT1 POLQ POLR3A PPIE PPM1A PPP2CB PPP2R3A PRIM1 PRKAB1 PRPF38A PRXL2A PSMC1 PTCHD1 PTCHD3 PTGIS PTPN4 PTPRR PURB PWWP2A PXMP4 QRFPR QSOX1 RAB13 RAB21 RABAC1 RABGAP1L RABIF RAI1 RANGAP1 RAPGEF6 RBL1 RBM3 RBM41 REL RESF1 RFK RHOH RITA1 RNF115 RNF157 RNF19B RNF34 RPL14 RPL24 RRP1B RRP36 RTN2 RUNDC1 RUNDC3B RUSF1 S1PR1 S1PR3 SANBR SCN2B SCO1 SEC14L4 SENP8 SEPTIN14 SERF2 SERINC1 SGTB SH3BP5 SHE SIGLEC11 SIGLEC9 SKIDA1 SLC1A5 SLC25A37 SLC25A44 SLC33A1 SLC35F5 SLC35F6 SLC35G1 SLC6A4 SLC7A11 SLFN13 SMIM7 SMUG1 SNAI2 SNX2 SOCS5 SPAG16 SPEM1 SPIB SPIC SPPL3 SPRING1 SRCAP SRCIN1 STAC2 STAT5B STX4 SUFU SUGT1 SYAP1 SYNJ2BP SYNPO2 SYNPO2L TASL TBC1D16 TBC1D32 TBL3 TCN2 TEAD1 TEP1 THAP1 TIAL1 TIMM10 TIMM50 TIPE1 TKFC TLR7 TM4SF5 TMEM127 TMEM134 TMEM174 TMEM50A TMEM92 TMOD2 TMOD3 TNFSF15 TNIP3 TNS4 TOM1 TP53 TRAF3IP2 TRAPPC10 TRIM35 TRIM72 TRIOBP TRIP11 TRPS1 TRPV2 TRUB2 TSPAN11 TTC31 TTC4 TTLL12 TTPAL TTYH3 TUBB4A TXK UBE2V2 UBOX5 ULK2 USP15 VPS53 VXN WDFY2 WDR12 WDR53 WDR77 WDR97 WFDC6 WNT7B WWC1 WWC2 XIAP XPNPEP3 XPOT XPR1 XTBD1 YPEL1 ZBED1 ZBTB25 ZBTB7A ZCCHC24 ZHX3 ZMAT3 ZNF207 ZNF347 ZNF426 ZNF454 ZNF460 ZNF514 ZNF551 ZNF573 ZNF578 ZNF582 ZNF626 ZNF665 ZNF682 ZNF699 ZNF7 ZNF708 ZNF878 ZNRD2 ZSCAN2 ZYG11A
Column: 40104_2024_1008_MOESM4_ESM.xlsx-Common_element_EXCL_UF-EVS-Unnamed_40

Genes (10): CBL DCTN5 EGR2 EP300 MYB SAR1A SP1 TMEM33 VEGFA ZEB1
Column: 40104_2024_1008_MOESM4_ESM.xlsx-Common_element_EXCL_UF-EVS-Unnamed_41

Genes (86): ABHD12 ACO1 ALDH6A1 ARFGEF3 ARHGEF3 ATL2 BAX BBOF1 C5orf63 CA12 CANX CAP1 CD47 CEP68 CEP95 CERS6 CFL2 CHD2 CHTF8 COPB1 COPB2 CTSZ CWF19L1 DDOST DLG5 DNAH1 DUSP16 E2F1 EFHC1 EIF4A1 EIF4E2 FBXO42 FEZ2 FGFR1 FUCA1 GIGYF2 GNG11 GPX7 HIPK1 HNRNPC ICE1 IFFO2 IRF6 IST1 JCHAIN LRRC59 MBNL1 MDM4 MED13 MESD MICALL1 MLXIP MTCL3 NAV1 NBEAL1 NFASC NPFFR1 NUP93 PATL1 PDE4DIP PITPNA PKM POU2AF1 PTP4A1 RAB11FIP1 SDCCAG8 SEPTIN11 SLC6A6 SLCO3A1 SMAD3 SNX19 SPARC SPTB SPTBN1 TBC1D23 TEKT3 TGIF1 TMCC3 TMEM184C TNPO2 TSC22D1 XYLT2 ZKSCAN3 ZNF395 ZNF625 ZNF791
Column: 40104_2024_1008_MOESM4_ESM.xlsx-Common_element_EXCL_UF-EVS-Unnamed_42

Genes (278): AAMP AANAT ABCC10 ABCF1 ABHD14A-ACY1 ABHD17C ABRAXAS2 ACP6 ACY1 AKAP12 AKAP13 ANKEF1 ANKRD36 AP1S3 API5 ARF3 ARFGAP2 ARHGAP21 ARHGAP32 ARHGDIA ARHGEF5 ARK2N ASH1L ASNS ATP6V1G3 AUH AURKA AVL9 BAG4 BCL11B BET1L BMERB1 BMI1 BRPF1 BRWD1 BTAF1 BTRC C19orf47 C5orf24 CCDC142 CCL20 CCND1 CCR6 CCT3 CEPT1 CLN8 CNBP CNOT6 CR1 CRIM1 CS CSNK2A1 CTDSPL CTSB CWC25 CXCL8 CYB5D1 CYB5D2 DAP DBT DDAH1 DGAT1 DKK3 DOCK1 DTYMK EFHD2 EIF4A3 EIF4EBP2 ELAC2 ERBIN ERG28 EZR FAM110B FAM217B FAT2 FBXO32 FEN1 FKBPL FNTB GCC1 GID4 GINM1 GLO1 GLUL GNG5 GNL3 GP2 GSK3B GSPT1 GSR GUCD1 H3-3B HARS1 HINT1 HIPK2 HMOX1 HNRNPL HNRNPM HOXA5 HPSE HSP90AA1 HSPA13 HSPA1B HYOU1 IDH2 ITGA8 ITGB1 ITPKB IZUMO2 KAT2A KCNS2 KCTD15 KIF2A KIF5C KLHL23 KLHL24 KLRD1 KNTC1 KRAS KRTAP3-2 KY LAPTM4B LARP1 LARS1 LATS2 LENG8 LYPLA1 MAP3K3 MARF1 MASTL MBD4 MDM4 MEAF6 METTL2B MINDY3 MIPOL1 MORF4L1 MPRIP MRTFA MRTFB MSH2 MTF2 MYBBP1A MYCBP2 NACC1 NEO1 NEUROD2 NFIL3 NHSL2 NIP7 NIPBL NOTCH2 NUB1 NUFIP2 OPN3 OTUD4 P4HB PAK4 PDCD4 PDCD6 PDE8A PDP2 PEAK1 PGM2L1 PHF14 PIGG PLA2G2D PLEKHB2 PLEKHM1 PLOD2 POFUT3 POGLUT3 POLH PPP2CB PPP3R1 PPP4R3A PPRC1 PREB PRMT2IP PRR23A PSMB5 PSMD13 PTPA PTPN11 PTPN9 RALGDS RBM34 RC3H2 RCAN3 RCN2 RDH11 RFC2 RIF1 RPAP2 RPL23 RPL7L1 RPLP0 RPS15A RTN4 RUNX1T1 SEC14L6 SENP1 SERF1A SERTAD4 SFSWAP SGTB SHISA2 SHOX2 SIN3B SLC18B1 SLC24A4 SLC25A25 SLC2A3 SLC31A1 SLC35E2B SLC38A9 SMG1 SNAI2 SPIN4 SPPL2A SRSF10 SRSF2 SSTR2 ST13 STIP1 STK17B STK33 SUCO SYNJ2BP TDRD1 TERF2 TEX9 THOC2 TIGD2 TIMELESS TMED4 TMED7 TMED8 TMEM108 TMEM170B TMPPE TMSB4X TNF TNFRSF10A TPRG1L TRAF4 TRIM28 TRIM37 TRIM71 TRIM72 TRIT1 TRO TSKU TSR1 TUBB1 UBE2Z UBP1 USP22 USP8 VCF1 WDR26 WDR31 WDR33 WDR53 WNK1 XIAP YY1 ZC3H18 ZC3H4 ZC3HAV1L ZEB1 ZFAT ZFPM1 ZNF24 ZNF486 ZNF616 ZNF621 ZNF805
Column: 40104_2024_1008_MOESM4_ESM.xlsx-Common_element_EXCL_UF-EVS-Unnamed_44

Genes (56): B3GNT2 CAPNS1 CCNB1 CELF1 COMMD8 DMWD EGR1 EIF4A2 ERC1 FOXK2 FOXN2 FOXO1 GAS1 GATA6 HCFC1 HLA-A IGF1R INSIG1 ITGA5 LRP6 LRRC58 MCM4 MTUS1 MYO10 NAA30 NR3C1 PANK3 POP7 PRRC1 PSEN1 PTEN PTP4A2 RAB5B RACK1 REV3L RNF41 SERTAD2 SH3D19 SLC5A3 SMAD4 SNRPD3 STK40 TENT5A TMEM245 TNRC18 TNRC6B TTF2 TUT1 TXNIP UBXN7 UCHL3 UQCRC1 USP19 ZBTB34 ZFHX4 ZIK1
Column: 40104_2024_1008_MOESM4_ESM.xlsx-Common_element_EXCL_UF-EVS-Unnamed_45

Genes (386): ABCB10 ABCD3 ACTB ACTR3C ADAM20 AFF4 AHCYL1 AKAP9 ALDOA ALKBH5 AMDHD2 ANAPC2 ANKRD12 ANKRD28 AP3M1 APOL2 ARHGAP11A ARMCX5 ARPP19 ARRDC4 ASF1B ATAD1 ATF2 ATG9A ATP5IF1 ATP6V0E1 ATP6V1B2 ATXN1L BAZ1B BBS10 BCL2L11 BDNF BPNT2 BRAF BRD2 BRI3BP C11orf58 C19orf12 C21orf91 C6orf120 CALU CAV1 CBX2 CBX3 CCDC117 CCDC127 CCDC50 CCDC6 CCDC93 CCNE2 CCNI CCNT1 CD274 CDK19 CDK4 CELF2 CENPL CEP295 CHD2 CHD4 CHMP2B CHPF2 CLOCK CMTR1 CNIH1 CNNM2 COA7 COX7C CREB3L2 CRK CRKL CSDE1 CSNK1A1 CTDSP1 DBI DDIT4 DGKE DHX30 DHX40 DMKN DNAH3 DNAJC13 DYRK1A DYRK2 EAF1 ECPAS EEF1G EEF2 EFR3A EI24 EIF1 EIF2AK2 EIF2B1 EIF3A EIF3H EIF4E2 EIF5A ELAVL1 ELK4 EMC3 ENC1 EPDR1 ERICH1 ERO1A EXOC8 FAM111A FAM13B FBXL2 FBXO11 FBXO28 FECH FGF2 FHIP2A FKBP15 FKBP1A FKBP4 FNIP1 FOXN3 FPGS FRMD6 G3BP1 GBP4 GEMIN7 GGA3 GIGYF1 GNB1 GOLGA7 GOLIM4 GORASP2 GRN GSE1 GTF2A1 GTF2H3 GTF3A GXYLT1 H2AC13 H2BC17 H3C2 H4C14 H4C3 H4C5 HACE1 HADHB HDDC2 HIF1A HIF1AN HNRNPA1 HNRNPK HS2ST1 HSPH1 HUWE1 IDI1 IRF4 IRS4 ITGB8 JAG1 JCAD KCTD13 KCTD20 KIAA0040 KIAA1217 KIF5B KLF6 KLHL15 KLHL28 KMT2D KPNB1 LAMP2 LANCL1 LAPTM4A LGR4 LGR5 LHFPL2 LLGL1 LRRC3 LSM11 LTAP1 LUZP1 LYRM2 MAGT1 MAP3K13 MAP3K2 MAPK1IP1L MBNL2 MCFD2 MCL1 MCRIP2 MED13 MED21 MGAT5 MIER3 MKKS MOB1B MOB4 MRPL42 MUC5B NACA NBN NDUFS2 NECAP1 NEFL NETO2 NFAT5 NFATC3 NFE2L1 NFYC NIN NOAZFP NPRL3 NRAS NSF NTN4 NUP62 OR5P2 OSBPL8 PACS1 PAG1 PAK1 PAX9 PCBP2 PCK2 PCLAF PCMT1 PCMTD1 PCNA PCSK6 PCYOX1 PDE12 PDGFC PDIK1L PDPR PERP PEX12 PFN1 PFN2 PHLDB2 PIP5K1C PKD2 PKM PLAG1 PLAGL2 PLCB4 PLEKHA1 PMAIP1 PNISR POLR1B POLR2M POLR3A POLR3G PPP1R16A PPP2CA PPP6C PRKAR1A PROX1 PRR14L PRRG4 PSMC4 PTMS PTPN4 PTPRJ PURB RAB21 RABGAP1 RAD17 RAN RANBP9 RAVER2 RBM12B RDX RIC1 RIMOC1 RNF103 RNF126 RO60 ROBO2 RPA1 RPIA RPL17 RPLP1 RPUSD4 SACS SAFB SBDS SCAP SERAC1 SERGEF SESN2 SFPQ SFXN1 SFXN2 SGK3 SLC16A7 SLC20A1 SLC39A8 SLC7A1 SLC9A6 SLIT2 SMAD7 SMIM14 SNX16 SOBP SOCS6 SPAG1 SPATA33 SPRED1 SREK1IP1 SRPRA SRSF11 SRSF9 SSH1 STT3A STYX SUPT16H SURF6 TBC1D16 TBCEL TCF12 TCF7L2 TDRD7 TES TET1 TET3 TEX10 THOC5 TIMM8B TM2D1 TM9SF3 TMEM127 TMEM14A TMEM165 TMEM168 TMEM170A TMEM184C TMEM209 TMEM97 TMEM98 TMX1 TNPO1 TNRC6A TPM3 TRAM1 TRNT1 TROAP TSPAN12 TSPAN6 TTC3 U2AF1 UHMK1 ULK1 UMPS UNC119 USO1 USP1 VAMP2 VANGL2 VAPB VASP VPS26A VPS37A VTI1A WDCP WDR5B WDR75 WEE1 YAP1 YBX3 YIPF4 YKT6 YWHAG ZBTB1 ZBTB21 ZC3HAV1 ZDHHC14 ZNF121 ZNF197 ZNF207 ZNF217 ZNF267 ZNF574 ZNF703 ZNF711 ZNF74 ZNF770 ZNF780A ZNF780B ZRANB1
Column: 40104_2024_1008_MOESM4_ESM.xlsx-Common_element_EXCL_UF-EVS-Unnamed_46

Genes (79): AGFG1 AHI1 ALG14 ARPIN-AP3S2 AS3MT ATM BDH1 CA12 CDCA5 CEMIP2 CLN8 COX7B CRB1 CREBL2 CRIM1 CUX1 DCAF4 DCTN5 DPM1 EFCAB14 ESR1 F3 FAM3C FOXN1 GNAS GNL1 HIF1A ID4 IFNAR2 IGF1 IRF2 ITM2C JMY MAPK13 MBD1 MCRIP2 MRPL35 NACC1 PARD6B PCDH9 PDE4D PGAP6 PLA2G2F PTCHD1 RAD51AP1 RAP1A RBMS2 RDH10 RLIM RNF138 RNF146 RNF4 RNLS RPS6KA5 SAR1A SLC25A28 SLC25A37 SOX12 SP100 SUPT7L SYNM TBPL1 TIMP3 TNRC6B TOMM20 TSC22D3 TSR1 TXNIP UTP14C VCP VPS18 ZBTB47 ZC3H18 ZNF132 ZNF460 ZNF507 ZNF585B ZNF670 ZNF678
Column: 40104_2024_1008_MOESM4_ESM.xlsx-Common_element_EXCL_UF-EVS-Unnamed_48

Genes (29): AP3S2 ARF6 CAD CCN2 CCND1 DCAF7 DCAF8 FBXL3 GIGYF1 ITGA2 LIN54 MDM2 NCKAP1 PITPNA PNISR PSAT1 RAB5C RBM38 RNF157 RORA SEC61A1 SMAD2 TAOK1 TWF1 VMA21 VTI1A WAC ZFYVE26 ZNF367
Column: 40104_2024_1008_MOESM4_ESM.xlsx-Common_element_EXCL_UF-EVS-Unnamed_49

Genes (504): AAK1 ABHD13 ABI2 ACTB ACTL6A ACVR2A ACVR2B ADAM9 ADD1 AGPAT3 AJUBA AKR7A2 ALYREF ANKRD13C ANKRD50 ANKRD52 ANO6 APEX1 APH1A APH1B ARAP2 ARHGAP12 ARID4B ARL6IP1 ARMC8 ASB1 ASCC3 ASPSCR1 ATF1 ATF7IP ATL2 ATP2A3 ATP2B1 ATP6V1C1 ATXN10 ATXN2L ATXN7 BACH2 BAZ2A BBX BICD2 BIRC6 BLOC1S6 BLTP1 BNC1 BNIP2 BOD1L1 BRAF BROX BRPF3 BRWD1 BSN BTF3L4 BTG2 BTG3 BUD23 C11orf58 C12orf76 C2CD2 CABLES1 CALM2 CAMK2N1 CAMTA1 CAPN15 CCDC137 CCNA2 CCND2 CCNL1 CCNL2 CCT7 CD164 CDCA4 CDK4 CDK5R1 CDKN1A CDV3 CELF1 CELSR2 CERK CFAP97 CFL2 CHAC2 CHD9 CKAP5 CLIP3 CLIP4 CLPTM1L CMIP CNOT1 CNOT11 CNOT4 COL12A1 COPB1 CPD CRISPLD1 CSDE1 CSNK1A1 CSTF2 CTNNB1 CTTN CYB5R1 DAPK1 DCAKD DCLRE1B DDR2 DDX3X DDX6 DFFA DGAT1 DICER1 DIPK1A DMPK DMXL1 DNAJC27 DNAL1 DNM3 DYRK2 ECHS1 EEF2 EFTUD2 EHMT1 EIF1 EIF4EBP2 EIF6 EMC10 EML2 ENPP1 ENPP2 ENTPD7 EPDR1 EPHA4 ERAL1 ERI1 ESRP1 EXO1 EXOSC6 FAM114A1 FAM174A FBL FBN2 FLAD1 FUBP1 GAL GALNT1 GAN GAPDH GDF11 GINM1 GINS1 GLO1 GLYR1 GMPS GNE GOLGA4 GPR176 GPSM1 GRIN2A GRPEL1 GSPT1 GUCY1A1 H4C3 HCCS HCFC1 HCFC2 HEATR6 HIF1AN HIPK2 HLA-DQA1 HNRNPD HOXB9 HOXC13 HPSE HS3ST3B1 HSPA8 HSPA9 ICMT IDS IER5 IGFBP4 IKZF5 IMMT INSRR IPO7 IQGAP3 KCNH4 KCTD20 KDSR KHDC4 KIF14 KIF1C KIF20A KIF21A KIF3A KIF5A KIF5B KLC1 KLF6 KLHDC10 KLHL42 KPNA3 KPNB1 LAMTOR1 LAPTM4A LARP1 LDLR LIF LIMK1 LIPT1 LMNA LMNB2 LRIF1 LRRC8D LSM14B LTB4R2 LYPD3 MAFK MAMLD1 MAP1B MAP2K3 MAP3K9 MAP7D1 MAPK14 MAPK1IP1L MARCHF6 MARF1 MBD3 MCL1 MCMBP MED1 MED23 MED6 MESP1 MFAP3L MFHAS1 MGAT4B MID1 MKRN1 MOB1A MOSPD2 MSMO1 MTMR4 MTPAP MTPN MYDGF MYL9 NAA50 NAAA NACA NAE1 NDUFAF6 NDUFV3 NEDD4 NFE2L1 NFE2L2 NFIC NFKBIA NIPAL3 NIPBL NOTCH2 NPTN NR1H2 NSUN7 NT5DC2 NUCKS1 NUP160 NUP214 OCLN OTUD1 OTUD4 OTUD6B OXNAD1 OXR1 P4HB PABPC1 PANK3 PATJ PBRM1 PCDHA9 PDS5B PDSS2 PFKP PHC2 PHC3 PHF19 PI4KB PIPOX PKD1 PKD2 PLEKHG1 PLEKHG2 PLEKHJ1 PMAIP1 POFUT1 POLE3 POLR3G PPIF PPP1CB PPP1R15B PPP2R1B PPP2R3A PRDM11 PRDX3 PRDX4 PRKCD PRKDC PROSER3 PRRC1 PRRC2B PRRX1 PRSS12 PSG4 PSMB1 PSMB5 PTAR1 PTBP3 PTP4A1 PTPN12 PTPN13 PUM1 R3HCC1L RAB5A RAB9A RALGAPA2 RASA2 RB1 RBM14 RBPJ RC3H1 RCOR1 REEP1 REEP5 REV3L RGMB RHPN2 RNF103 RNF187 RNF213 RO60 ROR1 RPL17 RPL27 RPS15 RPS6KL1 RPS9 RRM1 RRM2 RRP12 RXFP4 SAE1 SAMTOR SASH1 SATB1 SCLY SCML1 SEC23A SECISBP2L SEMA7A SEPTIN11 SERTAD3 SFPQ SHANK2 SHISA5 SIK1 SLC16A1 SLC20A2 SLC2A8 SLC30A1 SLC35F5 SLC41A1 SLC4A1AP SLC71A1 SLFN11 SMARCA5 SMARCC1 SMC4 SMC6 SMCO4 SMG7 SMIM13 SNCA SNRNP40 SNRPB SNX1 SNX13 SOBP SOCS6 SPEN SRCAP SREBF1 SRGN SRP14 SSH1 STAG2 STARD3 STAT3 STEAP3 STK17A STK4 STMN1 SUMO1 SUPT16H SURF4 SV2A SYT16 TAOK2 TAPBP TASOR2 TBC1D1 TBC1D20 TBC1D9 TBC1D9B TCP1 TENT2 TES TGFB1I1 TGIF2 TIMM17A TJAP1 TMBIM6 TMED2 TMED7 TMEM121 TMEM267 TMEM64 TMEM87B TNFAIP3 TNIP2 TNKS2 TRAPPC10 TRAPPC14 TRIM22 TRIOBP TTF2 TTL TUBB TUBB4B UBAP1 UBB UBE2B UBE2Q2 UBE2R2 UBE3C UBN2 UBTF UHMK1 URI1 USO1 USP9X VAMP2 VCAN VPS29 WDR33 WDR74 XPO1 XPO4 XYLT2 YARS1 YIPF6 YLPM1 YOD1 YTHDF1 YTHDF3 YY1 ZBTB21 ZBTB4 ZBTB7A ZBTB8A ZC3H12C ZC3H14 ZCCHC3 ZDHHC1 ZDHHC17 ZDHHC20 ZFP36L1 ZFP41 ZFP69 ZFP91 ZHX3 ZNF12 ZNF181 ZNF182 ZNF217 ZNF253 ZNF264 ZNF280B ZNF281 ZNF287 ZNF292 ZNF404 ZNF470 ZNF493 ZNF519 ZNF564 ZNF587B ZNF639 ZNF644 ZNF711 ZNF724 ZNF740 ZNF776 ZNF8 ZNF91 ZNFX1 ZSWIM8
Column: 40104_2024_1008_MOESM4_ESM.xlsx-Common_element_EXCL_UF-EVS-Unnamed_50

Genes (65): AASDHPPT ACBD7 APOA5 ARID2 ARRDC2 BICD2 BKGD BMI1 BMP1 BNIP2 BTF3L4 CAPZA1 CBY3 CDH2 CERT1 DNAL1 DNMT3A ECT2 EIF4G2 ELF1 EP300 EPC2 FOXM1 FZD6 H3C15 HBEGF HMGCS2 HNRNPA1 IGF1R IL10 ITGA9 KIAA1210 KMT5A KPNA1 MAPK1 MEF2C NUDT7 ONECUT3 OTUD3 POLR1F PTBP1 PTPN12 PTPN13 RAB11FIP1 RAC1 SLAMF1 SLC16A9 SLC25A32 SLC6A5 SOCS2 SOX5 SPRED1 SPTY2D1 TJAP1 TJP1 TLN2 TMED5 TMEM242 TRUB1 TYMS UBL3 UHMK1 ZC3H12B ZNF280B ZNF724
Column: 40104_2024_1008_MOESM4_ESM.xlsx-Common_element_EXCL_UF-EVS-Unnamed_52

Genes (9): ACVR2B CAV1 CDKN1B CHAC1 FXR1 GIGYF1 ITSN1 RBX1 SRCAP
Column: 40104_2024_1008_MOESM4_ESM.xlsx-Common_element_EXCL_UF-EVS-Unnamed_53

Genes (250): ABHD2 ACBD3 ACTG1 AGL AKAP6 ALG5 ANKRD17 APP ARPP19 ARRDC3 ASAP1 ASCC3 ATP6V1F ATP8B2 ATP9A AXIN2 BBS2 BCAT1 BCL7A BCR BIRC6 BMPR2 BRD3 BTAF1 BTG2 CASP14 CBLB CCND1 CCT3 CD2AP CD81 CDCA5 CDH11 CELF2 CERK CHD1 CHD6 CHP1 CLCN5 CLDND1 COL12A1 CTTNBP2 CUL4B CYB5R4 CYP20A1 CYTH3 CYTIP DCAF6 DCUN1D4 DDB1 DDIT4 DDX17 DGLUCY DHCR24 DHODH DIPK1B DLD DSC2 DYNC1H1 DZIP1 EBF3 EDEM3 EIF3M ELOVL7 EN2 ETNK1 EVI5 FAM193B FAT1 FEM1C FHIP2A FJX1 FLOT1 FNBP1 FOSL2 FTSJ1 FUS G3BP1 GIPC1 GLI3 GNAI3 GOLM1 GORASP2 GPR158 GREB1L GYG1 HDHD5 HECTD1 HIC2 HLA-DQA1 HMGA2 HNRNPF HSDL2 IGFBP5 IKZF3 IL6ST INPP5K IST1 ITGB8 ITPRIPL2 JADE1 JMJD1C JUN KANK2 KCNJ1 KDM4A KIF5B KMT2A KRR1 LAMB2 LAPTM4A LBR LDLR LIMK2 LMO7 LUC7L3 LYSMD3 MACF1 MAP1B MCL1 MDFIC METAP2 MOAP1 MTHFD2 MYL12B MYSM1 NAA25 NAA35 NECTIN4 NEMF NISCH NUCKS1 NUFIP2 NUP107 NUP205 OSBP PARP1 PATZ1 PCBD1 PCLO PCNX1 PGK1 PIAS1 POGK PPIL4 PPM1L PRDM2 PRKD3 PRRC2C PSMD13 PSME3 PSME4 PTBP2 PTX3 PURA RAB11FIP2 RAB2A RAB35 RABAC1 RAD51C RANBP6 RBBP7 RBM39 REEP5 REV3L RGPD3 RICTOR RIMS2 RNF122 RNF217 RNF6 RPE RRM2 RSPH14 RWDD2A SACS SALL1 SAMTOR SATB1 SCAMP3 SCP2 SEC61A2 SETD5 SF3A1 SIK1 SINHCAF SLAIN1 SLAIN2 SLC1A5 SLC26A2 SLC2A3 SLC35D1 SLC7A2 SLC7A5 SMIM13 SOST SPEN SPRY2 SPTBN1 SRGN ST13 SUFU SYNCRIP TAF1 TAOK1 TBC1D20 TBCK TCF20 TECPR2 TGFBR3 TGIF1 THAP10 THBS1 TLE4 TLK1 TM9SF2 TMBIM6 TMED7 TMEM132B TMEM50B TMEM87A TMUB1 TNRC6A TOE1 TOR1AIP1 TRDN TRIP12 TSC2 TSC22D1 TSPAN14 TTC3 TTC33 UBAP2L UBN2 UBR3 USP33 UTP20 UTP3 WASL WEE1 XPO1 YWHAE ZBTB7A ZCCHC2 ZDHHC21 ZNF217 ZNF264 ZNF281 ZNF518A ZSWIM4
Column: 40104_2024_1008_MOESM4_ESM.xlsx-Common_element_EXCL_UF-EVS-Unnamed_54

Genes (184): ABHD2 ACER2 ACTB ADGRE2 AHSA1 AJAP1 ANXA7 APP ARMH4 ATP6V1B2 BCORL1 BCS1L BIN3 BMP4 BUB1 CANX CARNMT1 CCND1 CCNE2 CCNT2 CDV3 CEP120 CNOT11 COL24A1 COPS3 CPD CTPS1 DNTTIP2 DYRK2 ECHDC1 EIF2B4 EIF2S3 ENAH ETV3 EWSR1 FERRY3 FLNA FMNL3 FMO4 FOXO1 FRS2 FXR2 FYRD1 GGA3 GID8 GLMN GLUL GNL1 GRIK4 H2BC3 H4C15 HAUS6 HMGA1 HMOX1 HUWE1 IFNGR1 IGF1R IKBKB IPO5 ITGAV KATNAL1 KCTD1 KCTD21 KIF27 KLHDC8B KLHL7 KRT5 LBR LGR4 LLGL1 LRP2 LRRC41 LSM14A LSM3 LSP1 LYRM2 MAP3K2 MAP4 MBD4 MED12 MIEF1 MPP2 MSL3 MT-ATP6 MT-CO3 MT-ND4 MT-ND4L MT-ND5 MTRF1L MTUS1 MYCBP2 NDFIP1 NEMP1 NFKBIA NKAPD1 NKX6-1 NR4A1 NRBP1 NRDE2 NRP2 NRXN1 NTN4 NUP50 OAT OGFRL1 PATL1 PCGF3 PDE6D PEX13 PLEKHA3 PNP POLR2D PROSER3 PRUNE2 PSMC3 PSMD8 RAB11FIP4 RAB21 RAB29 RAD9A RANBP9 RASSF4 RASSF7 RBMX RCC2 RDH11 RDX REEP2 RFX5 RPUSD2 S100A9 SALL3 SAP18 SAR1B SARAF SBF1 SBNO1 SCN11A SLC10A7 SLC25A17 SLC30A6 SLC35G1 SLC6A8 SLC7A7 SMARCAD1 SMCR8 SNRPD1 SPATA2 SPEN SPRYD4 SUOX SYT9 SYVN1 TAB2 TAF15 TMEM135 TMX2 TP53RK TRA2B TRAPPC9 TRPC3 TUBA1B TUBB TYMS UBE2C UBE2Z UQCRC2 USP19 USP24 UTP25 VCF1 VCL VCP VDAC2 VDAC3 ZBTB24 ZBTB6 ZCCHC3 ZFP64 ZNF354B ZNF398 ZNF529 ZNF609 ZNF763
Column: 40104_2024_1008_MOESM4_ESM.xlsx-Common_element_EXCL_UF-EVS-Unnamed_56

Paper: PMC10993494 (part 9 of 10)
